Source: Rummagene, which extracts columns of genes from supplementary tables. Genes are given as human symbols even where the study used another organism, and not in the table's order.

Genes (7): ANKRD1 CCN1 CCN2 GAPDH IL10 IL6 YAP1
Column: 12964_2022_1018_MOESM2_ESM.docx-0-Supplementary_Table_1_oligonucleotide_primers_used_for_qPCR

Paper: PMC9869517
